Source: Rummagene, which extracts columns of genes from supplementary tables. Genes are given as human symbols even where the study used another organism, and not in the table's order.

Genes (2292): AAMP, AARS1, ABAT, ABCA2, ABCA3, ABCC6, ABCC8, ABCD3, ABCG1, ABCG2, ABHD2, ABL2, ABLIM3, ACAA2, ACADM, ACADS, ACADSB, ACAT2, ACKR3, ACOT7, ACOT9, ACOX2, ACOX3, ACP3, ACP5, ACTB, ACTG2, ACTR1A, ACVR2B, ACY1, ADA, ADAM15, ADAM23, ADAM8, ADAMDEC1, ADAMTS1, ADARB1, ADCY9, ADCYAP1, ADD1, ADD2, ADD3, ADGRB2, ADGRG6, ADGRL2, ADH1B, ADIRF, ADK, ADM, ADORA2A, ADORA2B, ADSL, AFDN, AFF3, AFP, AGAP2, AGFG1, AGO2, AGR2, AGR3, AGTPBP1, AGTR1, AHR, AIF1, AIG1, AIM2, AIP, AK2, AKAP12, AKAP13, AKAP9, AKIP1, AKR1B1, AKR1C2, AKR7A2, AKR7A3, AKT1, AKT2, AKT3, ALCAM, ALDH1A2, ALDH1A3, ALDH3A2, ALDH4A1, ALDH6A1, ALDH9A1, ALG6, ALK, ALOX12, ALPK3, ALYREF, AMD1, AMFR, AMPD1, AMPD3, AMPH, AMY2A, AMY2B, ANAPC10, ANG, ANGPTL4, ANK3, ANKRD17, ANKRD30A, ANKRD30B, ANLN, ANOS1, ANXA11, ANXA3, ANXA9, AOC3, AP1M2, AP2B1, APBB2, APC, APEH, APEX1, APH1A, APLP2, APOA1, APOD, APOE, APPBP2, APPL2, AQP1, AQP3, AQP7, AQP9, AQR, AR, ARAP2, ARCN1, ARFGAP3, ARG2, ARHGAP21, ARHGAP32, ARHGAP4, ARHGAP8, ARHGDIB, ARHGEF16, ARHGEF6, ARID4B, ARL3, ARL4D, ARMC1, ARNT2, ARPC1B, ARPC3, ARPC5, ARSA, ART3, ARVCF, ASAH1, ASB9, ASNS, ASPM, ASPN, ASS1, ATAD2, ATF3, ATF4, ATG7, ATM, ATP11B, ATP1B3, ATP2A2, ATP2C1, ATP5F1C, ATP5MC3, ATP6AP1, ATP6V0A2, ATP6V1C1, ATP7B, ATPAF2, ATR, AURKA, AURKB, AVL9, AZGP1, BACE2, BAD, BAG1, BAG3, BAG4, BAIAP3, BARD1, BAX, BAZ2B, BBC3, BBOX1, BBS2, BCAM, BCAR1, BCAR3, BCAS1, BCAS2, BCAS3, BCAS4, BCL10, BCL11A, BCL2, BCL2A1, BCL7B, BECN1, BGN, BHLHE40, BIN1, BIN2, BIRC2, BIRC3, BIRC5, BLCAP, BLID, BLM, BLMH, BLOC1S4, BLTP2, BLVRA, BMI1, BMP4, BMP6, BMP7, BMPR1B, BMPR2, BNC1, BNIP2, BNIP3, BOP1, BPI, BRAF, BRCA1, BRCA2, BRD8, BRF2, BRMS1, BRMS1L, BTF3, BTG2, BTG3, BUB1, BYSL, BZW1, C14orf132, C1QA, C1QB, C1S, C2, C3, C4B, CA1, CA11, CA12, CA2, CA3, CA9, CACFD1, CACNA1D, CACNA2D2, CACNG1, CAD, CALB2, CALD1, CALML4, CALML5, CALR, CALU, CAMK1, CAMK1G, CAMLG, CANX, CAP2, CAPG, CAPN3, CAPN6, CARS1, CASP3, CASP4, CASP8, CAV1, CAV2, CBFB, CBLB, CBR1, CBR3, CBX1, CBX3, CCAR2, CCL13, CCL18, CCL19, CCL2, CCL3, CCL4, CCL5, CCN1, CCN4, CCNB2, CCNC, CCND2, CCNE1, CCNE2, CCNF, CCNG2, CCNH, CCNI, CCR1, CCR5, CCR7, CCT2, CCT4, CCT6A, CD14, CD163, CD164, CD180, CD19, CD1C, CD2, CD200, CD247, CD36, CD37, CD3D, CD3G, CD40, CD44, CD46, CD48, CD52, CD53, CD55, CD63, CD68, CD69, CD74, CD82, CD83, CD86, CD8A, CDC123, CDC20, CDC25B, CDC25C, CDC34, CDC42BPB, CDC42EP1, CDC45, CDCA8, CDH1, CDH11, CDH19, CDH3, CDH6, CDK16, CDK2, CDK2AP1, CDK4, CDK6, CDK7, CDKL2, CDKN1B, CDKN1C, CDKN2A, CDKN2B, CDKN2C, CDKN3, CDO1, CDS1, CDT1, CEBPB, CEBPG, CEBPZ, CELSR1, CELSR2, CENPA, CENPE, CENPF, CENPN, CEP57, CERS2, CES1, CFAP20, CFAP298, CFB, CFLAR, CHAD, CHAF1A, CHAF1B, CHD6, CHEK1, CHEK2, CHGA, CHGB, CHI3L1, CHI3L2, CHIC2, CHKA, CHL1, CHN1, CHN2, CHORDC1, CHPT1, CHRD, CHST2, CIB1, CIRBP, CISH, CIT, CITED1, CKAP2, CKS1B, CKS2, CLCN4, CLDN1, CLDN10, CLEC3B, CLGN, CLIC1, CLIC4, CLN3, CLNS1A, CLTC, CLU, CMPK1, CNGB1, CNN1, CNN3, CNNM4, COASY, COG1, COL14A1, COL17A1, COL1A1, COL1A2, COL23A1, COL3A1, COL4A1, COL4A5, COL5A1, COL5A2, COL6A3, COL9A3, COPB2, COPG1, CORO1A, CORO1C, COX4I1, COX6A1, COX6C, COX7A2L, COXFA4, CP, CPA4, CPB1, CPE, CPM, CRABP1, CRAT, CREB1, CREB3L2, CREB3L4, CREBL2, CRELD1, CRIP1, CRIP2, CRLF3, CROT, CRP, CRYAA, CRYAB, CRYM, CS, CSE1L, CSF1R, CSK, CSNK1D, CSNK2A1, CSPG4, CSRP2, CST4, CST6, CSTA, CSTB, CSTF3, CTAG2, CTBP2, CTCF, CTDSP1, CTDSPL, CTNNA1, CTNNAL1, CTNNB1, CTPS1, CTR9, CTSB, CTSC, CTSD, CTSE, CTSF, CTSK, CTSL, CTSS, CTSV, CTSZ, CTTN, CUL2, CUL4A, CUX1, CWC15, CX3CL1, CX3CR1, CXADR, CXCL10, CXCL11, CXCL9, CXCR4, CXCR6, CXXC5, CYB5A, CYB5R1, CYB5R2, CYBA, CYBB, CYP19A1, CYP1B1, CYP27A1, CYP2B6, CYP2E1, CYP39A1, CYP4A11, CYP4B1, CYP51A1, CYTH1, CYTH4, DAB2, DACH1, DAG1, DAPK1, DBNDD2, DCK, DCLK1, DCLK3, DCN, DCPS, DCTD, DCTN1, DCUN1D4, DDIT3, DDR1, DDR2, DDX11, DDX21, DDX39A, DEAF1, DEF8, DEFB1, DEK, DELE1, DEPDC1B, DGCR8, DGKD, DHCR24, DHCR7, DHPS, DHRS2, DHRS4, DHRS7, DIAPH2, DIO1, DIP2C, DIRAS3, DIS3, DKC1, DKK1, DKK3, DLC1, DLG1, DLG3, DLGAP5, DLL1, DMBT1, DMD, DNAJA2, DNAJA4, DNAJB11, DNAJB2, DNAJC2, DNALI1, DNM1L, DNMT1, DNMT3A, DNMT3B, DOCK2, DOK1, DOP1B, DPAGT1, DPM1, DPP4, DPYD, DPYSL2, DRAP1, DRC4, DRG1, DSC2, DSC3, DSG2, DSG3, DST, DTL, DTX2, DUSP1, DUSP2, DUSP4, DUSP9, DYSF, E2F1, E2F3, E2F5, EBAG9, EBF4, EBI3, ECE1, ECHDC1, ECHDC2, ECI1, ECI2, ECM1, ECT2, EDN1, EDNRB, EED, EEF1A2, EEF1D, EEF2, EFNB1, EFR3A, EFS, EGF, EGFL6, EGFR, EGLN2, EGR1, EGR2, EI24, EIF1AY, EIF2B3, EIF3E, EIF5A, ELAPOR1, ELAVL1, ELF3, ELOA, ELOB, ELOC, ELOVL2, ELOVL5, ELP2, EMC1, EMC2, EMC8, EML2, EML4, EMP2, ENAH, ENC1, ENPP1, ENPP2, ENSA, EPB42, EPHA1, EPHA10, EPHA2, EPHB3, EPHB4, EPHX2, EPRS1, EPYC, ERBB2, ERBB3, ERBB4, ERBIN, ERCC1, ERCC2, ERGIC1, ERGIC3, ERLIN2, ERO1A, ESM1, ESPL1, ESR1, ESR2, ETFB, ETS1, ETV7, EVI2A, EVI2B, EVL, EVPL, EXO1, EXOSC9, EXT1, EXTL2, EYA2, EZH2, EZR, F13A1, F2, FAAH, FABP1, FABP3, FABP4, FABP5, FABP7, FADD, FADS2, FAH, FAM13B, FAM20A, FAM234B, FAN1, FANCA, FANCL, FAP, FARP1, FARP2, FAS, FASN, FBL, FBLN1, FBN1, FBP1, FBXL2, FBXL5, FBXO3, FBXO31, FBXO5, FBXW7, FCGR1A, FCGR2A, FCGR2B, FCGR3A, FCGR3B, FDPS, FDX1, FDXR, FEN1, FEZ1, FGD3, FGF18, FGF8, FGFBP1, FGFR1, FGFR2, FGFR3, FGFR4, FGL2, FHIT, FHL1, FHL2, FIGN, FILIP1L, FKBP5, FLII, FLNA, FLNB, FLOT2, FLT1, FLVCR2, FMNL1, FMO5, FMOD, FMR1, FOLR1, FOSB, FOXA1, FOXC1, FOXG1, FOXJ1, FOXM1, FOXO1, FRK, FRZB, FUCA1, FUT3, FUT4, FUT8, FXR2, FXYD1, FXYD3, FXYD5, FZD9, G3BP1, GABRE, GABRP, GAD1, GADD45A, GADD45G, GALC, GALE, GALK1, GALNT10, GALNT2, GALNT3, GAP43, GAPDH, GART, GAST, GATA3, GATA6, GBP1, GBP2, GCAT, GCH1, GCLM, GCSH, GDF15, GDF5, GDI1, GDI2, GEM, GFAP, GFOD1, GFRA1, GFUS, GGCX, GGH, GIT2, GJA1, GJB1, GJB2, GLA, GLDC, GLI3, GLIPR1, GLMN, GLO1, GLRB, GLRX, GLRX2, GLS, GLUD1, GLUL, GM2A, GMDS, GMFG, GMNN, GNA11, GNA12, GNA15, GNAI3, GNAS, GNB4, GNPTAB, GNS, GOLGA1, GOLGA3, GOLGA4, GOLM1, GOSR1, GOT2, GPA33, GPC4, GPD1, GPER1, GPI, GPR160, GPR183, GPRC5A, GPRC5B, GPSM2, GPX2, GPX3, GPX4, GRAMD2A, GRB10, GRB14, GRB2, GRB7, GREB1, GRHL1, GRK6, GRP, GRPR, GSN, GSS, GSTA3, GSTM1, GSTM3, GSTM5, GSTT1, GSTZ1, GTF2B, GTF2E2, GTF2I, GTPBP4, GUCY2F, GULP1, GYPC, GZMA, GZMB, GZMK, H1-1, H1-4, H1-5, H2AC15, H2AC6, H2AC7, H2BC21, H2BC5, HAAO, HACD1, HADHA, HAGH, HARS1, HBA2, HCCS, HCK, HCLS1, HDAC1, HDAC11, HDAC3, HDAC7, HDGF, HDGFL3, HEATR6, HEBP1, HEBP2, HECA, HEXB, HEXIM1, HEY1, HFE, HHEX, HIC1, HIKESHI, HIPK1, HK1, HK2, HK3, HLF, HMBS, HMGA1, HMGB3, HMGCL, HMGCS2, HMGN3, HNRNPH1, HOXA5, HOXB2, HOXC6, HP, HPN, HPSE, HRK, HSD11B2, HSD17B1, HSD17B12, HSD17B4, HSP90AA1, HSP90B1, HSPA4, HSPB1, HSPB8, HSPG2, HSPH1, HTATIP2, HTRA1, HTT, HYAL1, HYOU1, IARS1, ICA1, ICAM1, ICAM2, ICAM5, ICE2, ID4, IDH2, IDI1, IDS, IDUA, IER3, IFI16, IFI27, IFI30, IFI44, IFI6, IFITM1, IFNAR2, IFNGR2, IFRD1, IGBP1, IGDCC3, IGF1R, IGF2, IGF2BP1, IGFBP2, IGFBP3, IGFBP5, IGFBP6, IGFBP7, IGLL1, IKBKB, IL10RA, IL13RA1, IL15RA, IL1B, IL1R1, IL20, IL27RA, IL2RB, IL2RG, IL32, IL33R, IL6ST, IL7R, ILF2, ILF3, IMPA2, IMPDH2, ING1, ING2, INHBA, INHBC, INPP1, INPP4B, INPP5J, IP6K2, IRAK1, IREB2, IRF1, IRF5, IRF9, IRS1, IRX5, ISG20, ITGA2, ITGA3, ITGA7, ITGAL, ITGAX, ITGB1BP1, ITGB2, ITGB4, ITGB5, ITGB8, ITGBL1, ITIH4, ITM2A, ITPK1, ITPR1, ITPR3, ITSN2, IVNS1ABP, JADE2, JCHAIN, JPT1, JRKL, JUN, KARS1, KATNA1, KBTBD11, KBTBD2, KCNAB2, KCNJ15, KCNJ3, KCNK1, KCNK5, KCNK9, KCNN4, KCNQ2, KCNS1, KCTD3, KCTD9, KDELR3, KDM4B, KDM5B, KHDRBS3, KIAA0232, KIAA1217, KIAA1549L, KIF11, KIF16B, KIF1B, KIF20A, KIF21A, KIF23, KIF2C, KIF3B, KIF3C, KIF5B, KIFC1, KIT, KLF10, KLF4, KLF5, KLF6, KLF7, KLF9, KLHDC2, KLHL2, KLK10, KLK12, KLK13, KLK3, KLK5, KLK6, KLK7, KLK8, KLRD1, KRAS, KRT13, KRT14, KRT16, KRT17, KRT18, KRT19, KRT20, KRT23, KRT5, KRT8, KRT81, KRT86, KYNU, LAD1, LAMA3, LAMA5, LAMB2, LAMC2, LAMP2, LAMP3, LAMP5, LANCL1, LAPTM5, LASP1, LBR, LCK, LCN2, LCP1, LDB2, LDHB, LDLR, LDLRAD4, LDOC1, LEP, LEPR, LFNG, LGALS1, LGALS3BP, LGALS4, LGALS9, LGALSL, LILRA4, LILRB2, LILRB4, LILRB5, LIMA1, LIMCH1, LIMK1, LIMK2, LIN7A, LIPA, LIPE, LIPG, LMO4, LOX, LPCAT1, LPIN1, LPL, LPXN, LRATD2, LRBA, LRIG1, LRP1, LRP10, LRP2, LRPAP1, LRRC17, LRRC32, LRWD1, LSM1, LSM3, LSP1, LTBR, LTF, LUM, LY6D, LY6E, LY75, LYAR, LYN, LYPLA1, LYZ, LZTR1, M6PR, MAD2L1, MADD, MAGOH, MAGOHB, MAL2, MAN1A2, MAN2C1, MAOA, MAP1B, MAP2K2, MAP2K3, MAP2K4, MAP3K1, MAP3K12, MAP3K14, MAP3K19, MAP3K5, MAP3K6, MAP3K8, MAPK10, MAPK13, MAPK6, MAPK8, MAPRE2, MAPT, MARCO, MAST2, MATK, MBD1, MBOAT7, MBTPS1, MCCC1, MCF2, MCM2, MCM4, MCM5, MCM6, MCM7, MCUB, MDM2, MDM4, MED1, MED13L, MED15, MED24, MEF2A, MEF2C, MEFV, MEIS2, MEIS3, MELK, MEST, MET, MFAP2, MFAP4, MFAP5, MFGE8, MFNG, MGAT4A, MGLL, MGST1, MICA, MID1, MIF, MINK1, MIPEP, MKI67, MKNK2, MLANA, MLLT10, MLLT11, MLLT3, MLLT6, MME, MMP1, MMP12, MMP13, MMP14, MMP15, MMP19, MMP2, MMP7, MMP9, MMUT, MN1, MNAT1, MORF4L2, MPDU1, MPDZ, MPHOSPH6, MPI, MPO, MPP2, MPZL1, MRAS, MRC1, MRE11, MRPL11, MRPL37, MRPS26, MRPS27, MRPS30, MS4A1, MSH2, MSH6, MSLN, MSN, MSX2, MT1G, MT2A, MTA1, MTCH2, MTF2, MTHFD1, MTHFD2, MTHFR, MTIF2, MTMR2, MTR, MTRF1L, MTSS1, MTX1, MUC1, MVP, MX1, MX2, MXI1, MYBL1, MYBL2, MYC, MYCBP, MYCN, MYD88, MYH9, MYL3, MYL6, MYLIP, MYO3A, MYO5B, MYO6, MYO9A, MYOD1, MYOF, MYRIP, MYT1, NAGA, NAMPT, NAP1L1, NARF, NASP, NAT1, NAT2, NAV1, NBEA, NBL1, NBN, NBPF14, NCAPD2, NCAPD3, NCDN, NCF2, NCK1, NCKAP1L, NCOA3, NCOA6, NDC80, NDRG1, NDRG2, NDUFA7, NDUFA9, NDUFB1, NDUFS1, NEBL, NEDD4L, NEK2, NEK4, NEK9, NELL2, NF2, NFATC1, NFATC3, NFATC4, NFE2L3, NFIB, NFIC, NFIL3, NFIX, NFKBIE, NGF, NHERF1, NLRP2, NMB, NME3, NMI, NMT2, NMU, NOB1, NOC4L, NOLC1, NOS3, NOVA1, NPDC1, NPR1, NPR3, NPTN, NPTX1, NPY1R, NQO1, NR3C1, NR4A1, NRAS, NREP, NRG1, NRIP1, NRP2, NSA2, NSD3, NSF, NT5C, NTN4, NTRK2, NTRK3, NUAK2, NUCLEOLIN, NUDCD1, NUDT1, NUDT2, NUFIP2, NUMA1, NUMBL, NUP155, NUP160, NUP205, NUSAP1, NUTF2, OAS2, OGG1, OGN, OGT, OLFM1, OMD, ORC6, ORM1, OSBP, OSBPL3, OSBPL7, OSGIN1, OTUB1, OVOL2, OXCT1, P2RX4, P2RY6, P4HB, P4HTM, PACSIN3, PADI2, PAK1IP1, PALLD, PALM, PALM2AKAP2, PANK3, PAQR3, PARD3, PARK7, PARP14, PARVB, PATZ1, PAX5, PBK, PBOV1, PBX1, PCBP1, PCBP2, PCDH1, PCDH8, PCLAF, PCMTD2, PCNA, PCOLCE2, PCSK6, PDCD10, PDCD1LG2, PDCD4, PDE4B, PDE6B, PDE8B, PDGFB, PDGFRB, PDGFRL, PDHA1, PDIA4, PDIA5, PDK3, PDK4, PDLIM3, PDPK1, PDS5B, PDSS1, PDXDC1, PDZK1, PEA15, PECAM1, PEDS1, PER2, PES1, PEX12, PEX13, PEX19, PFDN2, PFDN6, PFKL, PGAM2, PGF, PGK1, PGM1, PGM3, PGR, PHGDH, PHKG2, PHYH, PIGH, PIGT, PIK3CG, PIK3R1, PIM2, PIN1, PIP, PIP5K1B, PIR, PISD, PITPNM1, PKM, PKMYT1, PKNOX1, PKP1, PKP2, PLA2G10, PLA2G4A, PLA2G7, PLAAT1, PLAAT3, PLAAT4, PLAGL1, PLAT, PLAU, PLAUR, PLCB2, PLCG1, PLCG2, PLD1, PLEK, PLEKHG1, PLG, PLGRKT, PLIN2, PLK1, PLK2, PLK3, PLOD1, PLP1, PLP2, PLSCR1, PLTP, PMEL, PML, PMVK, PNMA1, PNMT, PNRC2, POLA2, POLB, POLD2, POLD4, POLE, POLR2F, POLR2L, POM121, POSTN, POU2AF1, PPA1, PPARG, PPFIA1, PPIF, PPIL4, PPIP5K1, PPM1D, PPP1R14C, PPP1R15A, PPP1R26, PPP1R3E, PPP2R1B, PPP2R2B, PPP2R5A, PPP4C, PPT1, PRAME, PRC1, PRDX3, PRDX4, PREX1, PRIM2, PRKAA2, PRKAB2, PRKACA, PRKAR1A, PRKAR2B, PRKCB, PRKCD, PRKCG, PRKCI, PRKG1, PRKX, PRLR, PRNP, PROCR, PROM1, PROS1, PRP4K, PRPF18, PRR12, PRRC2A, PRRG1, PRRX2, PRSS23, PRSS50, PSAT1, PSEN1, PSMA3, PSMA4, PSMB10, PSMB2, PSMB4, PSMB5, PSMB6, PSMB8, PSMB9, PSMC4, PSMD10, PSMD12, PSMD2, PSMD7, PSME2, PSME4, PSMG1, PSPH, PTBP2, PTDSS1, PTEN, PTGDS, PTGER4, PTGIS, PTGS1, PTGS2, PTN, PTP4A2, PTPN13, PTPRC, PTPRE, PTPRF, PTPRG, PTPRJ, PTPRM, PTPRT, PTPRU, PTS, PTTG1, PTX3, PUM3, PUS1, PVALB, PWP1, PWP2, PYCARD, PYGM, QDPR, QPCT, QPRT, QSOX1, RAB11A, RAB11FIP1, RAB22A, RAB26, RAB27B, RAB29, RAB2A, RAB31, RAB32, RAB5IF, RAB6B, RAB7A, RAB9A, RABIF, RAC2, RAC3, RAD21, RAD23A, RAD51, RAD51C, RAD54L, RALB, RAMP1, RAP1B, RARA, RARB, RARRES1, RASA1, RASGRP2, RASSF1, RB1, RBBP6, RBBP7, RBBP8, RBL2, RBMS1, RBP4, RBPMS, RCAN1, RCAN2, RCC1, RCN1, RDX, REPS2, RERG, REST, RETREG1, REXO2, RFC3, RFC4, RFTN1, RGL1, RGL2, RGS10, RGS16, RGS2, RGS5, RHBDL2, RHCG, RHEB, RHOBTB2, RHOBTB3, RHOC, RHOH, RIMS3, RIOK3, RIPK2, RIT1, RLF, RNASE1, RNASE6, RNASEH1, RND3, RNF103, RNF114, RNF138, RNPEP, ROCK1, ROPN1, ROR1, RPA3, RPL21, RPL23A, RPL31, RPL39L, RPL5, RPLP0, RPLP1, RPN1, RPP38, RPS12, RPS14, RPS16, RPS18, RPS4X, RPS6KA4, RPS6KB1, RPS6KC1, RRAGD, RRAS2, RRBP1, RRM2, RRM2B, RSU1, RTCA, RTN1, RTN4, RUNX3, S100A1, S100A10, S100A11, S100A13, S100A14, S100A2, S100A4, S100A6, S100A7, S100A8, S100A9, S100B, S1PR1, SACS, SAMD4A, SAMHD1, SAR1A, SARAF, SART3, SASH1, SATB1, SC5D, SCAMP1, SCAMP2, SCAP, SCARA3, SCD, SCGB2A1, SCGB2A2, SCGB3A1, SCHIP1, SCRG1, SCUBE2, SDC1, SDC2, SDC4, SDF2, SDHA, SDHAF3, SDHB, SEC13, SEC14L2, SEC16A, SEC61G, SEC62, SELE, SELENBP1, SELENOP, SELL, SEMA3C, SEMA4D, SEMA5A, SEMA6A, SEPHS1, SERBP1, SERINC1, SERINC2, SERPINA3, SERPINA5, SERPINA6, SERPINB5, SERPINB6, SERPINE1, SERPINF1, SERPING1, SERPINI1, SERPINI2, SF3A3, SF3B6, SFN, SFRP1, SFRP4, SFT2D2, SFXN4, SGCB, SGK1, SGK2, SGK3, SH2B1, SH2B2, SH2D2A, SH3BGRL, SH3BP1, SH3BP4, SH3KBP1, SHC1, SHC2, SHROOM3, SIAH2, SIGMAR1, SIRPB2, SKIC3, SKP2, SLA, SLAMF7, SLC11A1, SLC11A2, SLC15A3, SLC16A1, SLC16A2, SLC16A3, SLC16A5, SLC16A6, SLC17A1, SLC1A1, SLC26A2, SLC27A2, SLC2A1, SLC2A3, SLC2A5, SLC2A6, SLC34A2, SLC35B1, SLC39A14, SLC39A6, SLC3A2, SLC40A1, SLC43A1, SLC45A1, SLC4A1, SLC4A7, SLC5A6, SLC67A1, SLC6A14, SLC7A1, SLC7A5, SLC7A7, SLC9A1, SLC9A2, SLPI, SMAD2, SMAD3, SMAD4, SMAD5, SMAD7, SMARCA2, SMARCC2, SMC4, SMCO4, SMG7, SMN2, SMNDC1, SMOX, SMPD1, SMS, SMYD2, SNAI1, SNCA, SNCG, SNN, SNPH, SNRK, SNRPA1, SNRPB, SNRPD1, SNRPD2, SNRPE, SNRPG, SNTB2, SNX1, SOAT1, SOCS3, SOD1, SOD3, SON, SORD, SOX10, SOX11, SOX12, SOX13, SOX4, SOX8, SOX9, SPAG5, SPARC, SPARCL1, SPDEF, SPG7, SPIB, SPO11, SPOCK2, SPON1, SPOP, SPP1, SRC, SRD5A1, SRD5A2, SREBF1, SREBF2, SRP14, SRPK1, SRPRA, SRPRB, SRPX, SRSF2, SRSF3, SRSF4, SRSF5, SRSF7, SSBP2, SSH3, SSR1, SSRP1, SSTR2, ST14, ST6GAL1, ST7, STAC, STAM, STAP1, STARD13, STARD3, STAT1, STAT4, STAT5B, STC1, STC2, STIL, STK10, STK32B, STK36, STMN1, STRAP, STRBP, STRN3, STX1A, STXBP1, SUCLG2, SULF2, SULT1A2, SULT1E1, SULT2B1, SUN2, SUPT6H, SURF1, SYK, SYNCRIP, SYNGR1, SYNM, SYT13, SYT4, SYTL2, TACC1, TACC2, TACC3, TAF1, TAF1L, TAL1, TANK, TAP1, TARDBP, TARS1, TBC1D1, TBC1D14, TBC1D7, TBK1, TBL1X, TBPL1, TBX2, TBX3, TCEAL1, TCF12, TCF4, TCF7, TCIM, TCN2, TCP1, TDO2, TDRD3, TEAD4, TEK, TERT, TES, TESK1, TESK2, TESMIN, TF, TFAP2A, TFAP2B, TFAP2C, TFCP2L1, TFDP1, TFDP2, TFF1, TFF3, TFG, TFPI, TFPI2, TFRC, TGFB1, TGFB3, TGFBR2, TGM1, TGM2, THBD, THBS1, THBS2, THBS4, THEMIS2, THNSL2, THRSP, THY1, TIA1, TIAL1, TIGAR, TIMP1, TIMP3, TIMP4, TJP2, TJP3, TK1, TLE1, TLE4, TLR2, TLX3, TM9SF1, TMBIM4, TMBIM6, TMEM123, TMEM131L, TMEM140, TMEM181, TMEM63C, TMEM74B, TMEM94, TMSB10, TMX4, TNF, TNFAIP2, TNFAIP3, TNFRSF10A, TNFRSF10B, TNFRSF1A, TNFRSF1B, TNFRSF21, TNFSF10, TNFSF13B, TNNI2, TNNT1, TNNT2, TNS1, TNS2, TOB1, TOGARAM1, TOM1L1, TOMM70, TOPBP1, TOX3, TP53, TP53BP1, TP53BP2, TP53INP1, TPBG, TPCN1, TPD52, TPGS2, TPI1, TPM2, TPRKB, TPX2, TRA2B, TRAF1, TRAF4, TRAF5, TRAK1, TRAK2, TRAPPC6A, TRERF1, TRIM13, TRIM16, TRIM2, TRIM22, TRIM23, TRIM29, TRIP13, TRIP6, TRIT1, TRNT1, TROAP, TRPM5, TRPM7, TRPS1, TRPV6, TRRAP, TSC22D1, TSG101, TSN, TSPYL4, TTK, TTLL4, TTN, TTYH1, TUBA4A, TUBGCP3, TULP4, TWF2, TXN, TXNDC16, TXNRD1, TYMP, TYMS, TYROBP, U2AF1, UAP1, UBA2, UBD, UBE2A, UBE2B, UBE2C, UBE2D3, UBE2E3, UBE2L3, UBE2L6, UBE2N, UBE2Q2, UBE2S, UBE3A, UCHL1, UCHL3, UCHL5, UCK2, UCP2, UFD1, UGCG, UGDH, UGP2, UGT8, UNC119, UNC13B, UNC5C, UQCRB, UQCRFS1, UQCRH, UQCRQ, USP1, USP10, USP13, USP14, USP18, USP22, USP35, USP6NL, VARS1, VAV3, VCAM1, VCAN, VEGFA, VEZF1, VGLL1, VIM, VIPR1, VLDLR, VPREB3, VRK2, VRTN, VTN, VWF, WARS1, WASF1, WASF3, WDR5, WDR6, WFDC2, WFS1, WIPF1, WNK1, WNT2, WNT9A, WT1, WTAP, WWOX, WWP1, XBP1, XRCC2, XRCC3, XRN1, YBX1, YBX3, YES1, YME1L1, YWHAB, YWHAQ, YY1, ZBED4, ZBTB21, ZC3H15, ZFHX3, ZFP36L1, ZFYVE26, ZHX3, ZIC1, ZKSCAN5, ZMIZ1, ZMYM5, ZMYND10, ZMYND8, ZNF133, ZNF146, ZNF207, ZNF217, ZNF219, ZNF267, ZNF319, ZNF350, ZNF358, ZNF532, ZNF683, ZNF703, ZNF91, ZPR1, ZWINT
Column: peerj-07-6872-s003.xlsx-Sheet1-Breast_cancer

Genes (505): A2M, ACADVL, ADAM9, ADRM1, AEBP1, AFDN, AHCY, AIM2, AKT1, ALDH7A1, ALOX12, ALOX12B, ANG, ANLN, ANXA1, ANXA2, ANXA4, ANXA8, APC, APLP2, APOC1, APOD, APOL2, AQP3, ARHGAP12, ARHGAP8, ASXL1, ATIC, ATP9A, B4GALT5, BAG1, BANF1, BASP1, BCL2, BCL2L1, BCL2L2, BICD2, BIRC5, BNIP3, BRAF, BRCA1, BRD9, BRIX1, BST2, BZW2, C1QBP, C3, C5orf22, CACYBP, CADM1, CALCA, CAMKK2, CAMKV, CCN1, CCN2, CCNA1, CCNB1, CCND1, CCND2, CCNE1, CCR2, CD28, CD44, CD63, CD83, CDA, CDC40, CDH1, CDH11, CDH13, CDH15, CDH2, CDH3, CDH4, CDK2, CDK6, CDKN1A, CDKN1B, CDKN2A, CDKN2B, CEACAM1, CEACAM5, CEACAM6, CEACAM7, CEBPB, CELA2A, CELSR1, CES1, CHFR, CITED2, CKS2, CLDN1, CLEC2B, CLIC3, CNOT1, COL1A1, COXFA4L3, CPE, CPEB1, CPEB3, CR1, CRABP2, CRCT1, CRISP3, CRNN, CRYAB, CSE1L, CSF1, CSF1R, CTNNB1, CTSC, CTSF, CTSH, CTSL, CTSS, CUEDC1, CWH43, CXCL8, CXCR2, CYBA, DAP3, DAPK1, DDIT3, DDOST, DDX27, DEK, DHFR, DLC1, DMC1, DNAJC9, DNMT1, DNMT3L, DROSHA, DSG1, DSG2, DTL, DUSP1, DUSP26, DUT, E2F1, E2F2, E2F3, E2F4, E2F5, ECT2, EDN1, EDN2, EDN3, EDNRA, EFNA1, EGFR, ELAPOR1, EMP1, ENDOU, ENG, EPB41L3, EPCAM, EPS8, ERBB2, ERBB4, EREG, ESR1, ESR2, EXO1, EZH2, FANCA, FANCF, FGF1, FGF7, FGFR2, FHIT, FLNA, FLT1, FOXL2, FUS, GAPDH, GATA3, GDF15, GFOD2, GLI1, GLTP, GPX3, GRB2, GRM4, GSS, GSTP1, GTF2F2, GTF2H4, GYS2, H1-2, H2BC21, HBA2, HDLBP, HIC1, HLA-C, HLA-DQB1, HLA-DRA, HLA-DRB3, HLA-DRB5, HLTF, HMGB1, HOPX, HOXA1, HOXB6, HOXC10, HPGD, HRAS, HS3ST2, HSP90AA1, HSPB2, HSPB8, HSPD1, HUWE1, HYAL1, ICOS, IER5, IFI16, IFI6, IFITM1, IFNG, IGF1, IGF2, IGFBP2, IGFBP3, IGFBP5, IGFBP6, IL10, IL18, IL1A, IL1RN, IL32, IL6, ILF2, IMP3, INPP5E, IPO5, IRF3, ITGA1, ITGA4, ITGA6, ITGB1, ITGB2, ITGB8, ITM2C, IVL, JAK1, JUNB, KCNC4, KCNJ4, KIT, KITLG, KLF3, KLK10, KLK11, KLK12, KLK13, KLK2, KLK7, KLK8, KRAS, KRT1, KRT10, KRT13, KRT15, KRT17, KRT18, KRT19, KRT3, KRT33B, KRT4, KRT6B, KRT7, KRT8, LAMA5, LARP7, LDHA, LGALS7, LGR5, LHFPL4, LMX1A, LSM3, LTO1, LY6D, LYPLA1, MAL, MAP3K11, MBNL2, MCM2, MCM3, MCM4, MCM5, MDM2, ME1, MEF2A, MET, MGMT, MLH1, MMP1, MMP10, MMP11, MMP12, MMP13, MMP14, MMP2, MMP3, MMP9, MRGBP, MRPL11, MRPS2, MRPS23, MSH2, MSLN, MSN, MSX1, MT1G, MUL1, MYC, MYCL, MYCN, MYH9, MYOD1, NAA38, NAE1, NDRG1, NDRG4, NDUFS6, NEBL, NEK1, NKX6-1, NME1, NME2, NNT, NOL4, NOL7, NPTX1, NQO1, NRAS, NRM, NTF3, NTN4, NUCLEOLIN, OAS3, OAT, ONECUT1, OSMR, OSR1, P2RX4, PA2G4, PAIP1, PAX1, PCDH10, PCNA, PCNP, PDCD1, PDCD4, PDGFRA, PDIA3, PDK2, PEBP1, PECAM1, PGR, PHB1, PIGF, PIGT, PLAAT4, PLAGL1, PLAT, PLOD2, PLP2, PLSCR1, POFUT1, POP5, POU2F3, PPL, PPP1R3C, PPP2R1B, PRDM5, PRR11, PRRC2C, PRSS2, PRSS3, PSMB9, PTEN, PTGS2, PTK6, PTPN6, PTTG1, PWP2, PYCARD, RAF1, RALY, RAPGEF3, RARA, RARB, RARG, RASSF1, RBL1, RBL2, RBP1, RCL1, RGS1, RHCG, RNF114, RPL37, RPL39L, RPS19, RPSA, RRAD, RRAS, RRM2, RTN3, RUNX1, RUNX3, S100A10, S100A7, S100A8, S100A9, S100P, SAA1, SCAMP1, SCD, SCEL, SCGB3A1, SDHA, SELENOP, SEMG2, SERPINA3, SERPINB5, SFN, SFRP1, SFRP2, SFRP4, SIPA1, SKP2, SLC3A2, SLC7A6OS, SLURP1, SMAD2, SMAD4, SOCS1, SP100, SPA17, SPARC, SPINK5, SPP1, SPRR1A, SPRR1B, SPRR2A, SPRR2B, SPRR3, ST14, STARD10, STAT1, STAT3, STAU1, STK11, STK31, STX16, SULF1, SULT2B1, SYCP2, SYK, TARS1, TBC1D1, TBX3, TCEA2, TENT4A, TERT, TFF3, TFPI2, TFRC, TGFB1, TGFB2, TGFBR1, TGM3, THBD, THBS1, THBS2, TIMP1, TIMP2, TIMP3, TKTL1, TLR2, TLR8, TMC6, TMCO6, TMEM132A, TMEM230, TMEM267, TMPRSS11D, TMPRSS11E, TNF, TOB1, TOP2A, TPX2, TRA2A, TRAPPC11, TREM2, TRIM29, TYK2, UPK1A, VEGFB, VHL, WT1, ZMYND10
Column: peerj-07-6872-s003.xlsx-Sheet1-Cervical_cancer

Paper: PMC6556371 (part 2 of 2)
